Gene lists read by software from the paper's tables and supplementary files (Rummagene). Names were converted to human gene symbols, whatever the organism studied; row order is not kept.

Genes (8): IL6, IL1B, IL5, IFNA1, IL4, IL10, CSF2, IL2
Column: v1.xml-Table_3-Variable; v1.xml-Table_4-Cytokine; v1.xml-Table_5-Cytokines; v1.xml-Table_6-Cytokine

Paper: PMC3609411
